Paper: PMC10215085
Source: Rummagene, which extracts columns of genes from supplementary tables. Genes are given as human symbols even where the study used another organism, and not in the table's order.

Column: animals-13-01608.nxml--Symbols
Genes (11): GCK, CCNA2, CDK2, CDK4, ULK1, CDK1, CCNE1, GPI, AKT1, PDK1, SGK1
